Source: Rummagene, which extracts columns of genes from supplementary tables. Genes are given as human symbols even where the study used another organism, and not in the table's order.

Genes (1601): PRC1, RAD51AP1, HPDL, PSMC2, CDK1, GNAO1, ASTL, TXN, NEIL1, C1QB, CAPN5, ST6GALNAC2, IDH1, COL6A1, C1orf21, MRPS18C, MT-ND6, BCAS4, TCF19, TAF4B, BPNT1, PBK, UHRF1, RUMY2, CADM1, POLR2J3, FOXP1, RRBP1, EPSTI1, KDM6B, SLC16A14, PSMA5, SSR4, CHEK1, ADHFE1, PPIL1, KCNA2, VWCE, TXNDC5, B9D1, STARD4, CCDC85C, SEMA4C, COX17, CEP97, SEC61G, STAC3, INPP5A, FYN, POMP, TIFA, PHLPP1, MROH6, GMPR, SDC1, LAX1, CDC20, ERMN, KIAA0040, COQ8A, SCAMP5, B3GNT7, SCNN1B, GCNT4, USP30, APOL1, MTHFD2, ZFP36L2, WDR76, NEK2, EPHB6, RHOU, PTPN22, SNX6, NFATC1, BCL11A, PKD1, NQO1, SKA3, BIRC5, SUN2, H2BC11, RFC4, ACVRL1, NR4A2, FN1, CMPK2, PIK3IP1, MACC1, APOBEC3F, ZFYVE28, CNKSR1, SSB, LDHA, CCSER2, MERTK, PIK3CG, DTX4, FADS3, EPHB2, DUSP5, NAA16, HERC5, PREB, ANKRD22, GPR35, RPS27L, SAR1B, CNTNAP2, BACH2, BLNK, TXNDC11, TANC2, CAMK1D, ARRB2, PACSIN1, PABPC1, CDKN3, NCAPG2, CDKN2D, BATF2, PHLDA3, RNASET2, RPL34, CCL4, MS4A4A, PIMREG, BAK1, ECT2, SIGLEC1, SLC43A2, IDH2, BOLA3, PLEKHB1, ASF1B, CUBN, SLC39A7, ARHGAP26, ZDHHC11B, ORC6, IRF2, INTS13, MED20, BRD4, MZB1, CD160, DUSP8, SCN4A, TAF3, RECQL4, CPM, CD7, ARHGAP33, TMPO, AIM2, RPL9, NIBAN3, PSMD14, TROAP, LRRN3, ZNF467, E2F5, CES1, BLM, STK32B, RASA3, P2RY6, SCIN, GATB, BCL11B, CHAC1, DTL, BIK, DSCC1, RNASE1, SPC24, NCR3, IGFBP3, KLRB1, DEFB1, TRAFD1, NUP37, FAM3C, R3HDM2, SIL1, ITGB7, TAP1, ENAM, CCNB1, FTH1, ENPP2, FOXO3, MAN1A1, INPP4B, MYL6B, CLSPN, JAZF1, FGFRL1, CDCA8, PHLDA1, NMUR1, C1GALT1, ADARB1, GLCCI1, SPTLC1, TRIP13, CST3, NUS1, CAPRIN2, CXCL8, PMM2, IL12A, CAV1, ABCB9, MLEC, VIPR1, TNFSF10, NDC80, CDKN2A, SMIM15, TENT5C, H4C8, SPNS3, DNAJA1, TBC1D8B, NDUFB3, DUSP4, NPTXR, RUFY4, CYCS, DAPK3, CCR1, HMMR, FCRL6, COL24A1, LRRC32, BRIP1, SEMA6B, STARD5, TEX9, MCM3, SCD, EMC2, SMARCD3, C1GALT1C1, HERC6, INAVA, CARNS1, NCAPG, CST7, PIM2, ARF4, CXCR3, OAS2, CDCA7, RXRA, SELENOS, NAPSA, SUSD4, OPRL1, PSME2, BMAL2, AQP3, GLRX, FAM153A, HBA1, PDIA5, STT3A, SEC14L2, GINS1, TNFRSF13C, ZNF831, SERPINB6, MT2A, EGLN2, COQ9, ARHGAP32, SLC4A7, SEC24D, CD164, PITPNC1, RGCC, LY6E, EPRS1, STS, DDO, H4C3, LTB, KCNQ1, PLPP5, MIMS2, CLIC4, MCM8, GLDC, SORBS3, MDH1, CD83, PPIB, SUV39H2, OTUD1, YPEL3, TPM2, TTF2, DBP, SEL1L, VENTX, AMIGO1, C11orf24, ARMCX3, HSPD1, KIFC1, SLC35B3, CBX4, LMNB1, AP1S1, TIAM1, EXD2, CENPU, SKAP1, ANP32E, FCGR1A, MS4A7, FXYD7, SERPING1, NEURL1, POLA1, DCPH1, ALG2, TKTL1, CXCR4, HELLS, MT-ATP8, CCNC, RGS16, NOP53, RPN2, ERGIC2, CDCA3, APBB1, RCC1, GAS6, ITM2C, AIFM2, EPHA4, TSLIG3A, E2F1, APOO, NIPA2, NEB, PITPNM2, SHMT1, NFIC, SH2B2, CGN, IARS1, RELL2, CDC45, SIGIRR, IL6, USP36, CXorf65, TMEM51, KDM4B, CCR5, MSL2, CDC50B, ARID5A, KIF5C, UBE2S, SPATA24, C1QA, PLK4, PATJ, TSPAN32, PDE7A, SDHB, BFSP2, PELO, CSTF3, RASGRP3, PRDX4, RIDA, H1-2, DENND1B, GFOD1, SLC44A1, DIPK1A, TUBB, VTA1, EIF4E, ZNF395, IRS2, FOXJ2, CAMK2G, BRD3, KCTD14, PGM3, CALU, PDZD4, KANK3, LMNA, PSMA8, ZWILCH, WDR91, PEDS1, TPX2, FBXL8, AMPD2, BYSL, NDRG2, STARD9, LGALS2, MYBL2, PRMT1, HGSNAT, MPO, PRICKLE1, CARD19, MYO1D, BHLHE41, CCDC117, ANLN, HM13, OAS3, KIF18A, KCTD15, DHRS3, BCL2, CREBBP, TRUB2, BET1, RCAN3, UCK2, GPR153, TK1, THTPA, RNF144A, FAM110A, DDIAS, B3GAT1, MORN3, CCNI, CIP2A, MIDEAS, PIP5K1C, ADGRG1, WDHD1, UBA3, C3orf52, RAB30, APBA2, CENPF, KLF11, SIGLEC11, SLCO4A1, POU2F2, ALDOC, MAPDA, IL13RA1, CMIP, LTBP3, COPA, BCL2L14, PACS1, PRKCH, RIN3, TGM2, ACADM, CYP4F22, MLF1, IFIH1, DDR2, ETNK1, SLC35D4, KIF11, XAF1, CLEC5A, E2F7, SLC6A16, PNMA3, BUB1, KEAP1, ACTR3, ZNF506, TMEM176B, MAN1C1, TESPA1, YPEL1, NET1, CEP55, JADE1, CCL25, DEPDC1, ZNF394, PLA2G7, APOBEC3A, NAT1, CXCL16, CENPQ, RRM1, MATK, ISG15, CARMIL3, PLXND1, KLF2, SYNPO, CCNE2, ARFGAP3, RNF166, MTRR, CACNA2D3, ERLEC1, OTOF, RFX2, RAB37, CENPA, RHBDD2, PLD4, C1QC, TMEM106C, P4HB, XCL1, HSD3B7, IFIT1, TMT1B, ERI2, TBC1D7, RPS4Y1, SUCLA2, SLC38A5, DCC, PLPPR2, CCR10, DNASE2, RNASE2, GHRL, KDM2B, ZBTB7A, NOP10, SLC6A12, COPG1, MRPL18, BRCA1, UBE2J1, AURKB, KDM4A, BRD1, TMEM106A, GRIN3A, COL4A4, CYP2S1, CYP27A1, RCN3, ADGRF3, TPD52, PIGU, ZBTB4, SRP54, SPARC, JCHAIN, ZNF367, SIAH3, SEC24A, FNDC3B, STOML2, CD5, SKA1, ISG20, ITGB1, DPEP2, ZW10, GMPPB, KIF15, PATZ1, SLC49A4, NFIA, MANF, TAPBPL, NACC2, SOD2, VCP, TRIB1, GABBR1, BTK, SHCBP1, LCN2, TMEM60, MT-ND4L, LYPD2, RHBDD3, FHIT, RTN4RL2, PPIF, C12orf42, FCRL3, TP53INP1, CXCL10, AURKA, SLC14A1, PAQR7, APOBEC3H, CCR2, CTNNAL1, TGIF1, CYTH3, BIRC3, COQ5, TXK, CD38, NOMO2, HESX1, POU2AF1, VKORC1L1, LAP3, IRF7, FKBP7, BCL3, FBXO39, SP140, MYL9, ETV7, H3C10, GOLGA8A, SEC23B, IMPA1, HJURP, SDK2, ANKMY1, NBPF19, IFITM1, CXCR6, GIPR, SLC23A1, LAMP3, MACIR, GNL3, FRY, SMC4, FBXO5, TGFBI, JPH4, FAM117B, LRRC75A, SORL1, MRPL19, MYADM, ORC3, MIXL1, PRIM1, CDCA2, PRKCA, DDX1, CDC25C, ZSCAN18, SLC33A1, SLC1A4, MAP3K20, ALG8, CASP7, SLC7A5, MRPL35, TNRC6C, SLC35F2, ELOVL3, PARPBP, ALDH1L2, SLITRK5, SEC11C, AAK1, ZFHX3, OXR1, RIMKLB, SLCO3A1, SEPTIN9, FKBP11, CAMSAP2, ISOC2, NAV2, CROCC, PNP, TCTN1, CPNE5, CLPTM1L, CLEC1B, ITGA3, TTYH2, CHPF, ROBO3, GART, DUSP10, STAP1, OXCT1, ELP6, PTTG1, BMP6, SGO1, PTGDR, ME2, SPINT1, THRA, ITGA4, DYM, SPPL3, MARCHF9, CD27, MCM4, ALDH18A1, MSRA, TP73, SEL1L3, FCMR, SEMA5A, SEC61A1, ARHGAP18, DNAAF9, IFITM3, DCLRE1A, TRIM69, SCD5, HBB, KIF4A, PI4K2B, FCGR2B, BEX2, BAIAP2, GARRE1, HABP4, BRCA2, SCARB2, HLA-DPB1, RASSF5, HSP90B1, KPNA2, IQSEC1, NR3C2, IL1A, HIC1, COBLL1, KNTC1, EXOSC6, TUBG1, PHETA2, MPDU1, DSTYK, MRPL13, EPPK1, TPCN1, MCM10, WNT7A, METRNL, KIR2DL3, B4GALT2, PLEKHG3, CAMK4, RUBCNL, ATP2B4, BSPRY, APOBEC3G, BAIAP3, SLC17A9, CEP126, PLK1, LRFN1, ECHDC2, MEGF6, FCRL5, EHD4, KBTBD11, AGPAT5, GOLGA7B, CXCL11, CCT3, CXCR5, PDIA3, MGAT2, IL10RA, SLC2A3, ACTL6A, HIBCH, RACGAP1, DCPS, ADAMTS10, PRSS23, GALM, IFIT2, SACK1D, PYCR1, PPP1R13L, GOLGA8B, GAS2L1, MRPS31, FANCA, LGMN, PTGDR2, PHKA1, KIF20B, POLR3K, S1PR5, MANEA, SPOCK2, LMAN1, MAL, PARP9, IL4R, UBE2T, TAMALIN, TOP2A, GFPT1, IFI27, ADM, CLU, EME1, IFI16, EIF2S1, UBE2L3, GIMAP4, CCNE1, LMAN2, RFLNB, ANXA3, ABTB2, PLAC8, ERP44, RTCB, SEC31A, SLC4A11, CACUL1, IRF4, PID1, CDC25A, ZRANB2, OIP5, NMT2, PHLDB2, ELAPOR1, VASH1, FGFBP2, FOXK1, F11R, AXL, PSMA3, NCALD, LAGE3, LPCAT1, SLC18B1, IFIT3, DTYMK, SYT17, FARSA, CD247, GBP3, NLK, ZNG1B, MAP4K4, RPS3A, NT5C3A, RAB3D, ARHGAP11B, FRRS1, CCR7, ZBTB16, CIT, OSER1, LGR6, TCF7, TREML2, MTFR2, ERI1, CCDC47, CASP10, KRT73, ATOX1, BCAR3, EEIG1, MPP7, MLH1, ALAS1, ACBD3, SERPINI1, FANCB, TRAM2, DERL1, MEPCE, EMP1, ACOD1, MLLT3, SPCS3, CENPW, GFRA2, CA5B, SFXN4, RETREG1, UNC13B, LGALS3BP, ST3GAL1, ABTB3, MBP, P2RY8, VEGFB, ORC1, TAFA1, IFNLR1, PKMYT1, CBR1, ZSWIM5, TASL, C3AR1, SRBD1, NDUFAF3, WDR62, FOSL2, SMARCB1, RPLP2, SNED1, SPC25, IRF2BPL, CD59, INPP5D, DYNLL1, RWDD2B, TRIP6, TENM1, DIAPH3, STIP1, FBRSL1, G0S2, TUBA1C, CKS2, ADGRE3, ZNF469, CHAC2, XCL2, MRPL22, FAM110B, ESCO2, ZBTB38, TP53I11, PROB1, MRPL44, POPDC1, POLD1, HLA-DMB, RAB11FIP4, E2F2, TMEM176A, CHID1, DEPDC1B, POLQ, NEIL3, ZNF362, DDX60, CBX7, DERL3, LPAR2, GBP1, SLAMF7, EDEM3, DPH3, MXRA7, CLCC1, NCAM1, JUNB, TUBA1B, ZNF853, DDOST, KCNJ10, LAMP5, SPDL1, BICRA, PFKFB3, ATP6V1D, NHSL1, HLA-DOA, BORA, RNF125, SPAG5, PKHD1L1, EZH2, NECTIN1, SPATS2L, MYH11, TARS1, PRDX1, CNP, IRF2BP2, LARGE2, TIPIN, FOXN3, SMAP2, TNFRSF8, LAG3, EVA1C, ZNF746, DGKG, CD1C, ILDR1, CD44, SLC7A11, LRRCC1, WNT5B, FABP5, FBXO32, FANCL, MKI67, FEN1, PON2, VMO1, MOXD1, CTSW, EIF1, CPSF2, UBE2R2, TMEM8B, UBE2C, SEC22B, LRRC59, TRAF1, TSC22D3, PYCR3, PGGHG, SARDH, JAML, SESN3, ZNF14, ZBTB44, ARRDC2, USP18, PCCB, CDK2, MARCO, TRIM8, ADAM19, AMT, PER1, METTL2A, SPATS2, CALR, ZNF385A, FBH1, CMTM3, SLC39A14, RASGRF2, PCBP2, FPR2, TRAM1, ZNF579, SUB1, OLFM1, PIP4K2A, ATAD5, WNT10A, JUND, TNNT1, RUMY1, MDM2, AMFR, ATP2B1, HLX, TYMS, HPS5, EHHADH, IFI44, GINS2, H1-0, EMC7, PSTK, ZDHHC7, RPH3A, YIPF5, PDIA6, RSAD2, ALDH2, CPEB4, PCLAF, NAP1L1, EPHX2, RNASE3, MAST3, KIF18B, PF4, ESR1, FUT8, MGAT4A, ARHGAP11A, DNAJB11, CRIP2, PNPLA7, LRIF1, DSC2, OCM, ACP2, STAT1, ASPM, HASPIN, PMP22, PPM1L, CCDC39, SETD1B, CHAF1A, ZWINT, CCDC32, CXCL9, UBE2L6, RBBP8, SPAG17, SAMD9L, EBF1, ANKRD28, NOG, IFI6, SERTAD2, MNDA, BLOC1S3, FCGBP, NCAPH, GLS, IFI27L1, RMI1, ZC3H6, SOX4, CRTAP, SYVN1, CDT1, OGA, SSR3, TMEM204, AGO2, UTS2, PFKP, UTP14C, RASA4, TRIM21, GATAD2B, PIR, GORASP2, DONSON, AGK, THBS1, BNC2, NOL4L, ZFP36L1, DLGAP5, FCGR3B, NAAA, ARHGEF4, FIGNL1, RFC3, PDCD4, KRT72, IQCB1, RASSF1, TTK, NUSAP1, ARL4C, UBXN8, KIF14, ZNF703, AK5, SMC2, WSB1, RAB11FIP3, CLIC1, INKA2, ATP8B2, LRG1, ANKH, SEMA4D, C1orf167, CDHR1, LAT, MTX1, CHMP4A, ZNF135, CDCA5, GPRASP1, PHACTR1, NELL2, GNA12, LAMC1, PHGDH, PRRC1, MFAP1, TFPI, CDKN1C, PARP1, SGSH, TNFRSF13B, TEF, PPARG, BTNL9, CNR2, USF2, ZNF264, SF1, OAS1, NR1D1, ADGRE2, IQGAP3, COLGALT2, MTHFD1, SH2D1B, GNG2, SCAI, ABCC2, ARHGAP42, DARS2, FANCI, GAMT, PAICS, POLN, GPR19, RBPJ, MRPS18A, UTP11, CFAP54, TRABD2A, CABP4, LRIG1, CACNA1I, SLC2A4RG, SNX22, LFNG, CD96, UGDH, POC1A, PLEKHG1, ASB13, SLC6A9, TLR7, PPM1H, TSPAN18, PLEKHH3, DHFR, ACAT1, RAD51, INTS7, FNDC3A, GGH, TGFBR3, TAF12, RUSF1, BCL2L1, HSPA5, CSTF2, SACK1G, COL6A2, GADD45B, MTSS1, TIPE1, SARAF, AFAP1, IDH3A, NUGGC, GPLD1, SPAG6, RAPGEF5, PSMB9, HOPX, IGLL5, DCAF12, FKBP14, SKI, CYBRD1, MAD2L1, TIMELESS, RPN1, CDC6, KNL1, CCDC150, CLCF1, XRRA1, LAPTM5, OMG, POLE2, PASK, SLC25A46, H2AC6, ZNF566, TOP1, FBXO6, RRM2, TFAP4, NDUFA8, C12orf75, PDE4A, FMNL3, SF3A1, SPAG4, ADAMTS2, ZNF841, KIT, ITPKB, AUTS2, PPM1F, RHOC, COPB1, ABTB1, APOBEC3B, ITGA6, RGS9, SLC12A8, MX1, HLA-DMA, ANO9, TOR1A, PPARD, LAMP1, AXIN2, CTSK, AARS1, PCNA, COG6, HGD, NMI, IFI35, COPB2, FAAH2, TRAIP, MT1E, MIDN, PRG4, CARD6, LIG4, C5AR1, YWHAH, CIRBP, BMP8B, H2BC21, COL9A3, DSN1, CD180, POU6F1, HLA-DQB1, SPCS2, IGF1, CENPL, PDGFC, SKA2, GALK2, FRAT1, NOMO3, C21orf91, TSHR, KIR3DL1, LARP4, CACNA2D2, IL11RA, CD6, EAF2, PLXNA4, SVIL, SPINT2, E2F8, LARP1B, MORF4L2, HSD17B11, GEN1, SDC3, GAL3ST4, TCN2, EARS2, NEXN, KNDC1, THOC3, RAB11FIP5, TXNDC9, SLC16A1, ZNF609, H2BC5, IQCN, STMN1, ST6GALNAC4, CKAP2L, SLC2A5, DLG5, PRRC2B, CD3E, DNA2, RUNX3, HEXIM2, PARP10, CLINT1, TOP6BL, TFEC, POLH, TEDC2, ARHGEF39, ALS2CL, TMC8, ESPL1, BACE1, CENPN, NCOA3, C2, MANBA, PNRC1, PSMC3IP, IGF1R, SNRK, HID1, GPR157, PARP2, TICRR, UAP1, TGFA, ST8SIA4, KLHL14, CRELD2, CD37, ABLIM1, IER3, TSPAN33, BCAS3, FNBP1, ARMC6, TSHZ1, MET, ATAD2, LEF1, ADM2, HCAR3, CTDSP1, CUL1, CYP1B1, PDIA4, CENPE, XBP1, UCHL1, PRMT5, TTN, MGAT3, RPL13, ZNF215, CHMP5, ACOXL, STRIP2, GPRC5D, CD244, FCGRT, TNFRSF17, ACOT13, CCNB2, TRAF5, KLHL3, XRCC3, CMTM5, MFHAS1, CCNA2, EIF2AK3, CPVL, TESC, DENND5B, ACSM3, LPIN3, TMEM14A, MYO6, LDLRAD2, PIF1, NDUFAF1, ELL2, GABARAPL1, TCP11L2, ENG, CLPB, MXI1, KCNN3, H2BC9, TREM1, PNOC, TPPP3, H2BC12, SOX13, HYCC1, GABRR2, KIF20A, SLC16A10, STMN3, DNAJB1, MND1, OBSCN, ZBP1, H6PD, PDHX, GTSE1, BHLHA15, DEPP1, MELK, KIF23, NUF2, USO1, CENPM, ZNF629, TTC39C, GNA15, NUDCD1, FBXO16, HMGB3, FOXM1, GIMAP5, DQX1, SULF2, TNFRSF1B, GATA3, EDEM1, IFT25, ZNF121, PTGER4, FBXL16, AGPAT4, PSAT1, RGS18, BTLA, ANPEP, MYDGF, ADGRL1, IGF2BP2, ASS1, VAMP2, ARVCF, CTSL, CKS1B, NR4A1, MTHFD1L, SASS6, MRPS14, SELENON, SGO2, RHEX, RAD54L, PRRC2C, PLCG2, GALNT14, WLS, TIMM44, CDHR3, ATG4C, SAMD7, PNPT1, TRIM47, HBEGF, KIF2C, HDLBP, LDLRAD4, STIL, OASL, IFI44L, XRCC2, CEP128, HYOU1, ITGA8, FAM20A, LIN9, CYP4F3, SAMD9, LACTB2, PLXDC1, DMC1, GOLPH3L, APOL4, CD300LB, SPINK2, MLLT1, MRPL27, EDAR, GMPPA, AMPD1, TNRC18, CTSF, CFP, FCER1A, YWHAG, MT-ND5, PLAAT2, HBA2, BUB1B, ZNF316, CASZ1, CD300LF, FANCG, ZBTB32, BORCS7, VNN2, MARCKSL1, FOXO1, PGM2, LILRB4, DHTKD1, NRG1, GPR132, SLC27A2, RTP4, RTN1, TMED9, EPS8, HACD3, NT5DC2, PSPH, HTR4, POGLUT2, SDF2L1, FBXL20
Column: elife-76071-supp1.xlsx-Recovered-vs-Acute_Severity_1-GeneName
Caption: upregulation of 2891 genes and a downregulation of 2738 genes (adj. p<0.05)(Figure 1A and **Supplementary file 1**)  The DGE profile for the acute phase compared to the recovered phase in all patients

Paper: PMC9018070
